Paper: PMC11147666
Gene lists read by software from the paper's tables and supplementary files (Rummagene). Names were converted to human gene symbols, whatever the organism studied; row order is not kept.

Column: TCA-15-1312-s001.xlsx-Supplementary_Table_1-Supplementary_Table_1_The_primer_sequences_for_the_target_transcripts
Genes (8): COL11A1, ID1, MECOM, FOXC1, PODXL2, MMP13, SPOCK1, CXCL13
